Paper: PMC2900271
Gene lists read by software from the paper's tables and supplementary files (Rummagene). Names were converted to human gene symbols, whatever the organism studied; row order is not kept.

Column: 1471-2164-11-398.nxml--Gene_symbol
Caption: 3.0 http://www.primer3.sourceforge.net and commercially synthesized (MWG Biotech, Germany). Primer details are shown in Table **8**  Real time qRT-PCR primers for genes used to validate DGE dataACADVLACTN3CALMDAG1IGFBP5MRPS21MSTNPER2PER3SLC25A29TNNT3
Genes (10): PER3 TNNT3 MRPS21 PER2 SLC25A29 ACADVL IGFBP5 MSTN ACTN3 DAG1

Column: 1471-2164-11-398.nxml--Gene_Symbol
Genes (11): MRPS21 TNNT3 CALM3 DAG1 ACTN3 PER3 SLC25A29 ACADVL MSTN IGFBP5 PER2
